Paper: PMC5962600
Gene lists read by software from the paper's tables and supplementary files (Rummagene). Names were converted to human gene symbols, whatever the organism studied; row order is not kept.

Column: 41598_2018_26237_MOESM2_ESM.xlsx-Supplementary_table_S1-Unnamed_1
Caption: induction of cerebral ischemia compared to their pre samples (Fig. 1C and Supplementary Table **S1**)  Supplementary table S1
Genes (690): A2M, ABL1, ACAN, ACE2, ACP1, ACP5, ACVR1B, ACVRL1, ADAM12, ADAMTS1, ADAMTS13, ADAMTS15, ADAMTS4, ADAMTS5, ADGRG5, ADIPOQ, ADSL, AGER, AGR2, AGT, AHSG, AIF1, AIP, AKR1A1, AKR7A2, ALCAM, AMH, ANGPTL4, ANP32B, ANXA2, APCS, APOA1, APOB, APOD, APOE, APP, AREG, ARG1, ARPP19, ARSA, ARSB, ARTN, ASAH2, ASGR1, ATP5F1B, AURKB, AZU1, BCAM, BCAN, BCAR3, BCL2, BCL2A1, BCL2L1, BDNF, BIRC3, BIRC5, BIRC7, BMP10, BPI, BRF1, BST1, BTK, C5, C7, CA1, CA13, CA2, CA4, CA9, CALR, CAMK1D, CAMK2A, CAMK2B, CAMK2D, CASP10, CASP2, CASP3, CBX5, CCL11, CCL13, CCL14, CCL16, CCL17, CCL18, CCL22, CCL23, CCL24, CCL27, CCL4L1, CCL5, CCL8, CCN2, CCN4, CCNB1, CD109, CD163, CD200, CD200R1, CD207, CD209, CD22, CD226, CD27, CD300C, CD36, CD4, CD40LG, CD48, CD80, CD86, CDC37, CDH12, CDH15, CDKN1B, CDNF, CDON, CFC1, CFD, CFH, CFI, CFL1, CHEK1, CHEK2, CHST2, CHST6, CKAP2, CKB, CLEC11A, CLEC1B, CLEC7A, CLIC1, CLU, CMA1, CMPK1, CNDP1, CNDP2, CNTF, CNTN2, CNTN4, CNTN5, COMMD7, CPB2, CRIPTO, CRISP3, CRP, CRTAM, CSF1, CSF1R, CSK, CSNK2A1, CST7, CTF1, CTSA, CTSC, CTSS, CTSZ, CXCL1, CXCL10, CXCL11, CXCL5, CXCL8, DAPK2, DBNL, DCN, DCTN2, DCTPP1, DDC, DHH, DIABLO, DKK1, DKK3, DLL4, DMP1, DNAJB1, DNAJC19, DPP7, DSC3, DSG2, DUSP3, DYNLL1, DYNLRB1, DYRK3, ECM1, EDA, EEF1B2, EFNA4, EHMT2, EIF4A3, EIF4EBP2, EIF4G2, EIF5, EIF5A, ELANE, ENG, ENTPD1, ENTPD3, ENTPD5, EPB41, EPHA1, EPHA2, EPHA3, EPHB6, EPO, EPOR, EPS15L1, ERAP1, ERBB2, ERBB3, EREG, ERP29, ESAM, ESD, ESM1, ESR1, ETHE1, F11, F3, F7, F9, FAM107A, FAM107B, FAP, FASLG, FCAR, FCER2, FCGR1A, FCGR2B, FCGR3B, FCN1, FCN2, FCN3, FCRL3, FER, FETUB, FGF1, FGF10, FGF16, FGF17, FGF19, FGF2, FGF20, FGF23, FGF4, FGF5, FGF6, FGF7, FGF8, FGF9, FGFR1, FGFR2, FGFR4, FLT3, FN1, FOLH1, FRZB, FST, FUT3, FUT5, FYN, GCKR, GDF2, GDF5, GDF9, GDI2, GFAP, GFRA2, GHR, GNLY, GP6, GPC2, GPC5, GPI, GPNMB, GPT, GRAP2, GREM1, GSTP1, GZMA, GZMB, GZMH, H1-2, H2AZ1, HAMP, HAT1, HAVCR2, HBEGF, HCK, HDAC8, HDGFL2, HGF, HGFAC, HMGB1, HNRNPA2B1, HP, HPGD, HPX, HS6ST1, HSD17B1, HSD17B10, HSPA1A, HSPD1, HTRA2, IBSP, ICAM1, ICAM2, ICAM3, ICAM5, ICOS, ICOSLG, IDE, IDS, IDUA, IFNA2, IFNL1, IFNL2, IGF2R, IGFBP1, IGFBP3, IGFBP4, IGFBP6, IGFBP7, IL10, IL10RB, IL11, IL11RA, IL12RB1, IL12RB2, IL13RA1, IL16, IL17A, IL17B, IL17F, IL17RA, IL17RB, IL17RC, IL17RD, IL18R1, IL18RAP, IL19, IL1A, IL1B, IL1R1, IL1RAP, IL1RAPL2, IL2, IL20RA, IL22, IL22RA1, IL22RA2, IL23R, IL24, IL25, IL27RA, IL2RA, IL2RG, IL33R, IL36R, IL37, IL3RA, IL4R, IL5RA, IL6, IL6R, IL6ST, IL7, IL7R, ING1, INSR, JAG2, JAK2, JAM2, JAM3, JAML, KAT6A, KIR2DL4, KIR3DS1, KIT, KLK11, KLK12, KLK13, KLK4, KLK6, KLK8, KLRF1, KLRK1, KNG1, KPNA2, KPNB1, KRAS, KREMEN2, KRT18, LAG3, LAYN, LCK, LCORL, LEPR, LGALS2, LGALS3, LGALS3BP, LGALS4, LIFR, LILRB1, LILRB2, LMNB1, LRP8, LRPAP1, LRRTM3, LTA4H, LTBR, LY86, MAP2K1, MAP2K2, MAPK1, MAPK11, MAPK3, MAPK8, MAPKAPK2, MAPKAPK3, MAPKAPK5, MASP1, MATK, MATN3, MBD4, MBL2, MDH1, MDK, MDM2, MED1, MEPE, MET, METAP1, METAP2, MFRP, MICB, MIF, MMEL1, MMP1, MMP12, MMP14, MMP16, MMP17, MMP3, MMP7, MPL, MPO, MRC1, MRC2, MSLN, MSN, MSR1, MST1, MST1R, NAAA, NACA, NAGK, NAMPT, NANOG, NBL1, NCK1, NCR1, NCR2, NCR3, NGF, NID1, NLGN4X, NME1, NME2, NMT1, NOTCH1, NOTCH2, NOTCH3, NPPA, NR1D1, NR3C1, NRXN1, NSFL1C, NTF3, NTF4, NTN4, NTRK1, NTRK2, NTRK3, NUDCD3, NXPH1, OLFM4, OLR1, OMD, P4HB, PA2G4, PAK3, PAK6, PAPPA, PCSK7, PDCD1LG2, PDE4D, PDE5A, PDE7A, PDGFA, PDGFRB, PDXP, PEBP1, PECAM1, PF4, PFDN5, PGD, PGF, PGK1, PGLYRP1, PIK3CG, PIM1, PKM, PLA2G10, PLA2G1B, PLA2G2A, PLA2G2E, PLA2G5, PLAT, PLAU, PLCG1, PLG, PLK1, POMC, PON1, POSTN, PPA1, PPBP, PPIA, PPIB, PPID, PPIF, PRDX1, PRDX5, PRKCB, PRKCD, PRKCI, PRKCQ, PROC, PROK1, PRSS1, PRSS2, PRSS22, PRSS3, PRTN3, PSMA1, PSMA6, PSMD7, PSME3, PSPN, PTGS2, PTH, PTK2, PTK6, PTPN11, PTPN2, PTPN6, RAC1, RAD51, RAN, RASA1, RB1, RBP4, RELT, RET, RETN, RGMB, ROBO3, ROR1, RPS27A, RPS3, RPS6KA3, RPS6KA5, RPS7, RPSA, RSPO2, RTN4R, S100A9, SBDS, SCARB2, SCARF1, SCARF2, SELE, SELL, SELP, SERPINA1, SERPINA3, SERPINA4, SERPINA5, SERPINA6, SERPINA7, SERPINC1, SERPINE1, SERPINF2, SEZ6L2, SFTPD, SGTA, SHBG, SHC1, SIGLEC1, SIGLEC14, SIGLEC6, SIGLEC7, SIGLEC9, SIRT2, SLAMF6, SLAMF7, SMPDL3A, SOD1, SPHK1, SPHK2, SPINT1, SPINT2, SPOCK1, SPTAN1, SRC, SSRP1, SST, STAB2, STIP1, STK16, STX1A, SYNCRIP, TACSTD2, TBK1, TBP, TEK, TFF3, TFPI, TGFB1, TGFB2, TGFB3, TGFBR2, THBS1, THBS4, TIMP1, TK1, TLR2, TMPRSS15, TNC, TNFAIP6, TNFRSF10A, TNFRSF11A, TNFRSF11B, TNFRSF12A, TNFRSF13B, TNFRSF14, TNFRSF17, TNFRSF18, TNFRSF1B, TNFRSF21, TNFRSF25, TNFRSF8, TNFRSF9, TNFSF11, TNFSF13B, TNFSF14, TNFSF15, TNFSF18, TNFSF4, TNFSF8, TNFSF9, TNNI3, TOP1, TPM1, TPM2, TPO, TPSB2, TPT1, TXNDC12, TYK2, TYRO3, UBE2I, UBE2L3, UBE2N, UCHL1, UFC1, UFM1, ULBP1, ULBP2, ULBP3, UNC5C, UNC5D, VEGFC, VIP, VTA1, VWF, XCL1, XPNPEP1, XRCC6, YES1, ZAP70

Column: 41598_2018_26237_MOESM2_ESM.xlsx-Supplementary_table_S1-Unnamed_4
Caption: induction of cerebral ischemia compared to their pre samples (Fig. 1C and Supplementary Table **S1**)  Supplementary table S1
Genes (45): ACP5, AGRP, ANGPT1, ANP32B, APOA1, BMP6, CCDC80, CCL19, CCL7, CD109, CFH, CHRDL1, CHST15, COL18A1, CPB2, CXCL12, CYCS, DKK4, EPHA10, F5, FAM107B, FRZB, GCG, GFRA2, HDGFL2, IGFBP1, IGFBP2, IGFBP5, NBL1, NGF, NID1, NID2, P4HB, POMC, PTGS2, PTHLH, PTN, RARRES2, RET, SERPINC1, SNRPF, SPON1, TBP, TGFBR3, TNNI2

Column: 41598_2018_Article_26237.nxml--Acronym
Caption: after MCAO compared to pre MCAO (the top 20 proteins are shown in Table **1**)  Top 20 proteins increased in the CSF after MCAOLog(FC)CKBCAMK2BPDXPAREGCAMK2DJAM3IL2RGRPS7FGF16UBE2L3IL23RVTA1CAMK2ASEZ6L2CGALHBPRKCIULBP3DHHFGF7BCL2
Genes (13): BCL2, DHH, FGF16, FGF7, IL23R, IL2RG, JAM3, PRKCI, RPS7, SEZ6L2, UBE2L3, ULBP3, VTA1
